Paper: PMC12638250
Gene lists read by software from the paper's tables and supplementary files (Rummagene). Names were converted to human gene symbols, whatever the organism studied; row order is not kept.

Column: 42255_2025_1389_MOESM9_ESM.xlsx-Fig_6a-Unnamed_1; 42255_2025_1389_MOESM24_ESM.xlsx-Ext_Fig10a-Unnamed_1
Genes (84): CPT1B FABP6 CD36 MMP9 MED1 FGR LPIN1 OLR1 FABP7 ACSL5 APOE ACSL4 APOC3 PPARGC1A APOA5 PPRC1 SLC22A5 ILK CPT1A PCK1 CREB1 RXRB FABP3 CHD9 RXRA RXRG SMARCD3 SCD CLU ECH1 MLYCD PPARD KLF10 PPARG ACADM SLC27A1 CREBBP ELN TGS1 SLC27A6 ACOX1 UCP1 ACOX3 APOA1 FABP1 HELZ2 CPT2 PTEN FABP2 DGAT1 FADS2 EP300 SLC27A4 NR1H3 FABP5 CYP27A1 CYP4A11 ACAA2 SRC LPL ACADL EHHADH SLC27A2 PPARGC1B ACSL1 PDPK1 GK PPARA TXNIP PLTP ETFDH ACSL3 HMGCS2 SLC27A5 FABP4 ANGPTL4 SIRT1 NCOA3 PCK2 SORBS1 ADIPOQ NCOA6 CYP7A1 HIF1A

Column: 42255_2025_1389_MOESM9_ESM.xlsx-Fig_6b-Unnamed_1
Genes (11): HMGCS2 FABP6 CD36 FABP2 CYP7A1 ADIPOQ APOC3 PCK1 APOA5 RXRG GK

Column: 42255_2025_1389_MOESM9_ESM.xlsx-Fig_6b-Unnamed_8
Genes (26): PPARG ACSL5 FABP1 SLC27A2 SLC27A6 ELN CYP27A1 FABP4 SLC27A5 ACADL CPT1A FGR SLC27A1 SLC22A5 KLF10 MMP9 HELZ2 APOE NR1H3 UCP1 CPT1B ANGPTL4 PLTP RXRA TXNIP CLU

Column: 42255_2025_1389_MOESM24_ESM.xlsx-Ext_Fig10b-Unnamed_1
Genes (5): FABP7 SLC27A6 ACSL5 FGR UCP1

Column: 42255_2025_1389_MOESM24_ESM.xlsx-Ext_Fig10b-Unnamed_8
Genes (7): ELN MMP9 FABP4 ANGPTL4 CYP4A11 PCK1 HMGCS2
